Source: Rummagene, which extracts columns of genes from supplementary tables. Genes are given as human symbols even where the study used another organism, and not in the table's order.

Genes (1435): ABCA3, ABHD11, ABHD15, ABHD17C, ACADSB, ACAN, ACBD7, ACER3, ACOT2, ACOT4, ACOX2, ACP2, ACP5, ACTL6B, ADAMTS8, ADAMTSL5, ADARB2, ADCY10, ADCY2, ADCY8, ADCYAP1, ADCYAP1R1, ADD2, ADGRB2, ADGRB3, ADGRF4, ADGRG7, ADM, ADORA1, ADRA1A, ADRA1D, ADRB1, AGBL1, AGMAT, AGMO, AGTPBP1, AGTR1, AGXT, AIM2, AK7, AKR7A3, AKT3, ALDH3A2, ALK, ALPL, ALX4, AMER1, AMER3, AMIGO1, AMN1, ANGEL2, ANGPTL4, ANKFN1, ANKRD27, ANKRD31, ANKRD33B, ANKRD34A, ANKS6, ANKUB1, ANLN, ANO5, ANXA3, ANXA6, AP1S2, AP3B2, APLP1, APOBEC3A, APOL4, APOL6, AQP2, AQP5, AQP6, ARC, ARHGAP21, ARHGAP32, ARHGEF4, ARNT2, ARSG, ARV1, ASB15, ASB16, ASB8, ASIC1, ASIC2, ASPHD1, ASTN2, ASXL3, ATAD2, ATAD3C, ATG9B, ATL2, ATP1B1, ATP2B3, ATP5F1E, ATP6AP1, ATP6V1C1, ATP6V1E1, ATP6V1G1, ATP6V1G2, AUNIP, AURKA, AZGP1, B3GALT1, B4GALT1, B9D1, BAALC, BAG1, BAIAP2L2, BARX1, BATF2, BCAS4, BCAT2, BCL2L1, BDKRB1, BDNF, BEGAIN, BEND3, BEX2, BHLHA15, BIRC5, BLACAT1, BMAL2, BMP1, BMP2, BMPR1B, BNC1, BNIP3, BPI, BPIFB2, BPIFB6, BRINP2, BSN, BTBD3, BUB1, BUB1B, C11orf87, C19orf84, C1GALT1, C1QL4, C1orf115, C3orf49, C5orf47, C9orf40, CA11, CA5A, CA9, CABCOCO1, CABYR, CACNA1G, CACNA2D2, CACNA2D3, CACNB2, CADM2, CADPS, CALCR, CALHM1, CAMK1G, CAPN14, CAPN6, CAPN8, CAPNS2, CAPS, CARD18, CARMIL3, CARTPT, CASKIN1, CASP14, CCDC148, CCDC158, CCDC166, CCDC181, CCDC185, CCDC38, CCDC68, CCDC88A, CCDC89, CCL13, CCL18, CCL28, CCL4, CCL5, CCL8, CCNA2, CCNB2, CCNI2, CCR1, CCT5, CD209, CD274, CD300E, CD38, CD40, CD7, CD70, CDA, CDC14A, CDC20, CDC25A, CDC7, CDCA2, CDCA5, CDCA8, CDH3, CDH4, CDH7, CDH8, CDHR3, CDK5R2, CDKN2D, CDS2, CDX1, CEACAM1, CEACAM16, CEACAM5, CEACAM6, CENPA, CENPE, CENPI, CENPN, CENPW, CEP55, CERS1, CERS3, CFAP298, CFAP61, CFAP65, CFAP68, CFAP95, CGA, CGAS, CHD7, CHEK1, CHGA, CHGB, CHI3L1, CHMP5, CHPT1, CHRD, CHRNA2, CHRNB2, CHST1, CIITA, CKB, CKS1B, CKS2, CLCA2, CLCA4, CLCN4, CLEC18A, CLEC4E, CLEC4G, CLEC7A, CLIC3, CLIC5, CLIC6, CLSPN, CNGB1, CNKSR3, CNNM1, CNR1, CNTN4, CNTN5, COCH, COL16A1, COL17A1, COL22A1, COL26A1, COL5A3, COL6A1, COL6A2, COL7A1, COMMD2, COQ10A, COTL1, COX17, COX20, COX6C, COXFA4L2, CPA6, CPB1, CPE, CPLX2, CPNE4, CPXM1, CREG2, CRMP1, CSF2, CSF3, CSPG4, CSRP2, CST5, CTSC, CTSD, CTSF, CTSW, CTTNBP2, CTXN3, CWH43, CXCL1, CXCL10, CXCL6, CXCL8, CXCR6, CYP24A1, CYP26B1, CYP2A6, CYSTM1, CYTL1, DAAM2, DAB1, DAP3, DAZL, DBNDD1, DCD, DCDC1, DCHS2, DCLK1, DCPH1, DDX25, DHRS7B, DIPK1C, DIRAS3, DISP2, DISP3, DKK4, DLEC1, DLL1, DLX2, DLX5, DMAC2, DMRTC1, DMRTC1B, DNA2, DNAAF11, DNAAF19, DNAH11, DNAH9, DNAJA2, DNASE2B, DNMT1, DOCK7, DOK7, DPF1, DPY19L2, DPYSL4, DRC12, DRC4, DRC8, DSC3, DSCAML1, DSCC1, DSG3, DSG4, DUSP26, DYNLT3, E2F2, E2F3, EDARADD, EDIL3, EEF2, EFCAB13, EFNB1, EFR3B, EGFR, EIF2A, EIF2D, EIF3C, EIF3F, EIF4E1B, ELOA2, ELOVL5, ELP2, EMB, EMC4, EMILIN1, EMP2, ENO1, ENO2, ENSA, ENTPD5, EPGN, EPHA2, EPHB2, EPHB3, EPS15L1, ERCC6L, ERO1B, ERRFI1, ESM1, ETV4, ETV7, EVX2, EXO1, EZH2, FAAH2, FABP3, FAIM2, FAM169A, FAM171B, FAM177B, FAM180A, FAM184A, FAM187A, FAM20A, FAM20C, FAM216A, FAM234B, FANCA, FANCB, FANCE, FAS, FASLG, FAT2, FAT3, FAXDC2, FBN2, FBXL13, FBXO2, FBXO44, FBXW10B, FCGRT, FCRLB, FER1L6, FERMT1, FGF10, FGF12, FGF14, FGF2, FGF5, FGFBP1, FGFR3, FHL2, FLOT2, FLRT2, FMNL2, FMO3, FMO5, FNDC5, FOLR2, FOLR3, FOSL1, FOXI1, FOXL2, FOXM1, FOXP3, FPR2, FRMD3, FRMPD4, FSCN1, FSTL5, FURIN, FXYD5, FYN, GABRA2, GABRB3, GABRG2, GABRG3, GABRR1, GALNT17, GALNT7, GALNTL6, GAP43, GBP1, GBP4, GBP5, GBP6, GCNT3, GDAP1L1, GDF1, GDF15, GDF7, GDPD3, GGH, GGPS1, GINS4, GJA1, GJB2, GJB3, GJB4, GJB5, GJB6, GLCE, GLDC, GLRA2, GLRB, GLS2, GLUD1, GNAO1, GNAS, GNAT2, GNE, GNG3, GNG4, GNLY, GOLPH3L, GP2, GPAT2, GPC1, GPC4, GPLD1, GPR156, GPR171, GPR173, GPR26, GPR55, GPR6, GPR83, GPR84, GPR87, GPRIN3, GPSM2, GRIA1, GRIA2, GRIA3, GRIK1, GRIK2, GRIK5, GRIN2C, GRINA, GRM4, GSDMC, GSE1, GSG1, GSTM3, GTPBP2, GZMB, H1-4, H2AC12, H2AC13, H2AC7, H2AC8, H2BC11, H2BC5, H3C15, H3C4, H3C8, H4C11, H4C14, H4C8, HAPLN1, HAPLN2, HAPLN4, HAS2, HAS3, HASPIN, HBA2, HBB, HCN1, HDAC11, HDC, HEPACAM2, HEPHL1, HES2, HGF, HHIPL2, HJURP, HMGA1, HMGA2, HMGB2, HMGB3, HNRNPK, HOMER2, HOXB4, HOXB5, HOXB6, HOXD11, HOXD13, HPN, HS6ST2, HSD17B1, HSD17B8, HSP90AB1, HTR1E, HTR2A, HTR2C, HTR3A, HTR7, HYCC1, ICAM1, ICAM4, ICOS, IDO1, IFFO2, IFIH1, IFIT1, IFIT2, IFIT3, IFITM10, IFNG, IGF2BP1, IGF2BP2, IGF2BP3, IGFL3, IGLON5, IGSF9B, IKZF2, IL13RA2, IL15, IL15RA, IL18RAP, IL1A, IL1RAP, IL20RB, IL27RA, IL2RA, IL31RA, IL32, IL36G, IMPA2, INKA1, INSM1, INSRR, INSYN2A, INTS13, IRAK1, IRAK2, IRF1, IRS2, IRX2, ISL2, ISYNA1, ITGA6, ITPK1, ITPR1, IVL, JAKMIP3, KCNC1, KCND2, KCND3, KCNE4, KCNF1, KCNH2, KCNH5, KCNIP3, KCNJ15, KCNK17, KCNK2, KCNK3, KCNN4, KCNS3, KDM7A, KEL, KHDRBS3, KIAA0040, KIAA2012, KIF12, KIF15, KIF18A, KIF18B, KIF20A, KIF23, KIF2C, KIF4A, KIF5A, KIF6, KIF9, KIFC1, KIR2DL4, KIRREL2, KIRREL3, KL, KLF15, KLHL11, KLHL14, KLK9, KLRC1, KPNA2, KRT1, KRT10, KRT12, KRT14, KRT16, KRT17, KRT18, KRT5, KRT6A, KRT6B, KRT6C, KRT74, KRT75, KRT8, KRT9, KRTDAP, KSR1, KSR2, L3MBTL4, LACRT, LAMA3, LAMB3, LAMC2, LAMC3, LAMP3, LAPTM4B, LAX1, LCE3D, LCE3E, LCMT1, LCN1, LCN12, LCNL1, LDHB, LEMD1, LGALS7B, LHX5, LHX9, LILRA6, LILRB2, LIN7A, LINGO2, LIX1, LMO4, LMTK1, LONP2, LPCAT2, LPIN1, LRAT, LRP2, LRP8, LRRC24, LRRC37A3, LRRC7, LRRC73, LRRN2, LRRTM1, LRTM2, LSR, LTAP1, LY6D, LYN, LYPD1, LYZL2, LZTFL1, MACROD2, MAGI2, MAJIN, MANSC1, MAOA, MAP1LC3A, MAP2K4, MAP2K6, MAP3K15, MAP6D1, MAP7, MAPK3, MAPK4, MAPK8IP1, MAPK8IP2, MARCO, MAST4, MASTL, MATK, MCF2, MCM10, MCM2, MCM4, MCM6, MCOLN3, MCTS2, MDK, MED12L, MEGF10, MELK, MESP1, MEST, MET, METTL15, METTL25B, MEX3A, MICB, MID1, MKI67, MKRN1, MMP1, MMP10, MMP12, MMP13, MMP16, MMP24, MMP26, MMP28, MMP9, MND1, MOCOS, MPDU1, MPPED1, MRAS, MRC2, MROH6, MRPL15, MRPL24, MRPS27, MRPS30, MSC, MSH4, MSN, MSX1, MT1A, MT1H, MT1M, MTBP, MTCL1, MTHFD1L, MTHFD2, MUC2, MUC20, MUC6, MYBL1, MYBL2, MYBPC1, MYBPHL, MYC, MYCBPAP, MYL3, MYL7, MYO10, MYO7B, MYOZ2, MYT1, MZB1, NACA, NAT16, NCALD, NCAM1, NCAPG, NCAPG2, NCAPH, NCR1, NDC80, NDP, NDRG1, NDUFB9, NECAB1, NEGR1, NELFCD, NETO2, NEURL1, NEXMIF, NFE2L3, NFKBIE, NFRKB, NGF, NHERF2, NHLRC4, NIM1K, NIPAL4, NKX2-5, NLGN1, NLRC5, NLRP8, NMBR, NME9, NMNAT2, NMT2, NOCT, NPAS2, NPBWR1, NPC1L1, NPPC, NPTX2, NPW, NR2E3, NR4A2, NR5A1, NRCAM, NRG3, NRGN, NRIP3, NRN1, NRSN1, NRXN1, NRXN2, NRXN3, NSG2, NSL1, NSMCE2, NT5C1A, NTF3, NTPCR, NTRK2, NTS, NTSR1, NUDT19, NUF2, NUMBL, NUP205, NUP93, NXPH3, NXPH4, OCSTAMP, ODAD3, OGDHL, OLA1, OLFML2B, OPHN1, OR2I1, ORAI3, ORC1, OSR2, OTULIN, P2RX6, P3H1, P3H2, P4HTM, PADI1, PADI2, PADI3, PALM2AKAP2, PANX3, PAQR5, PARP14, PARP8, PBLD, PCDH11X, PCDHA11, PCDHA12, PCDHA13, PCDHA6, PCDHAC1, PCDHB3, PCDHGC5, PCOLCE, PCSK1, PCSK9, PDCD1LG2, PDCD2L, PDCD5, PDE10A, PDE4B, PDGFB, PDHB, PDLIM5, PDSS1, PDZK1, PEDS1, PEX11B, PEX5L, PF4, PFKP, PFN2, PGAM2, PGCKA1, PGF, PGLYRP3, PHF21B, PHF23, PHGR1, PHYHIPL, PI3, PIANP, PIEZO2, PIM1, PIM2, PIMREG, PIP, PITX2, PKNOX2, PKP1, PLA2G2F, PLA2G4E, PLA2G5, PLA2G7, PLCXD2, PLD5, PLEC, PLEKHA5, PLEKHB1, PLEKHF1, PLGRKT, PLIN2, PLK1, PLK4, PLOD1, PLOD2, PLSCR1, PMEL, PNLDC1, POLH, POLN, POLQ, POLR1C, POLR3G, PON3, POP1, POPDC3, POU5F1, PPARA, PPEF1, PPM1E, PPP1R2, PPP1R36, PPP2R5D, PPP3CA, PPT1, PRDM16, PRF1, PRKAB1, PRKACB, PRLHR, PRMT8, PRPS2, PRR4, PRSS23, PRSS35, PRTFDC1, PRTG, PRUNE2, PSAT1, PSD, PSG9, PSMB9, PSRC1, PTCHD4, PTGER3, PTGES, PTGFR, PTGS1, PTH1R, PTK7, PTPN1, PTPN22, PTPRN, PTPRN2, PTX3, PUS7L, PVR, PYCR2, QDPR, QRFPR, RAB39B, RAB42, RAD54B, RAD54L, RAMP3, RARRES1, RASGEF1B, RASL10B, RASSF4, RASSF9, RBFOX3, RBL1, RBM15B, RCN3, RDH8, REEP2, RELL1, REM2, REN, RGPD1, RGPD2, RGS16, RGS20, RGS22, RGS7, RHBDF2, RHBDL2, RHOH, RHPN2, RIGI, RIMBP3, RIMBP3C, RIMS2, RIPK2, RIPK4, RIPPLY2, RLN1, RLN2, RMND1, RNASE7, RNF128, RNF139, RNF223, RNF24, RNPEP, ROBO2, ROS1, RPL29, RPS6KA6, RRAGD, RRH, RRM2B, RRS1, RSL1D1, RSPO1, RSPO2, RTBDN, RTN1, RTP4, RUFY4, RUMY2, RUMY3, RUMY4, RUNDC3A, RUNX3, S100A12, S100A2, S100A3, S100A7, S100A7A, S100A8, S100A9, S1PR3, S1PR5, SACK1A, SACK1B, SACK1D, SAMD13, SAP18, SATB2, SBSN, SCD5, SCG2, SCG3, SCG5, SCGB1D2, SCN3B, SCN5A, SCRG1, SCX, SDC2, SDHC, SDR9C7, SEL1L3, SEMA3A, SEMA3B, SEMA3G, SEMA6D, SERPINB12, SERPINB13, SERPINB3, SERPINB4, SERPINB5, SERPINI1, SESN3, SEZ6, SEZ6L, SEZ6L2, SFN, SFRP1, SGCG, SGK3, SH2D2A, SH2D5, SH3GL3, SHISA7, SHQ1, SINHCAF, SKP2, SLAMF7, SLAMF8, SLC12A5, SLC16A1, SLC16A6, SLC18A1, SLC18B1, SLC1A1, SLC1A2, SLC22A1, SLC22A17, SLC25A20, SLC25A33, SLC27A2, SLC27A3, SLC2A1, SLC30A1, SLC30A10, SLC30A3, SLC35F1, SLC39A2, SLC40A1, SLC43A3, SLC44A5, SLC45A1, SLC45A4, SLC46A2, SLC47A1, SLC4A11, SLC52A1, SLC5A6, SLC5A7, SLC5A8, SLC66A3, SLC67A1, SLC6A12, SLC7A2, SLC7A4, SLC7A5, SLC8A2, SLC9A3, SLC9A8, SLCO3A1, SLIT1, SLITRK6, SMLR1, SMOC1, SMOC2, SMOX, SNAI2, SNAP25, SNAP29, SNAPIN, SNCB, SNTB1, SOD2, SOFU1, SORCS1, SORCS3, SOX15, SP7, SPA17, SPAG6, SPATA18, SPATA2, SPATA21, SPCS1, SPINK5, SPINK6, SPINK7, SPRR1A, SPRR1B, SPRR2A, SPRR2B, SPRR2D, SPRR2E, SPRR2F, SPRR2G, SPTBN4, SREBF1, SRPK1, SRPK3, SRPX, ST3GAL1, ST6GALNAC5, ST8SIA1, ST8SIA4, STAC, STAT1, STC1, STC2, STEAP1B, STEAP4, STIL, STK33, STMN1, STMN4, STPG2, STX11, STX16, STXBP3, SUCLG2, SUSD4, SUSD5, SUV39H2, SYBU, SYCP3, SYN1, SYNGR1, SYP, SYT13, SYT16, SYT4, SYT5, SYT7, TAF12, TAF4B, TAFA5, TAGLN3, TAP1, TAP2, TAT, TATDN3, TBX2, TCEAL2, TCERG1L, TCF7L1, TCN1, TDO2, TDRD6, TENM1, TET1, TEX38, TFF1, TFF3, TG, TGFBI, TGFBR3L, TGM2, TGS1, TH, THEM6, THTPA, THYN1, TIAM2, TIGD2, TINCR, TLCD1, TLCD3B, TLE6, TLR6, TLR7, TM4SF19, TMCO1, TMEFF2, TMEM101, TMEM121B, TMEM145, TMEM151A, TMEM151B, TMEM178B, TMEM221, TMEM229B, TMEM232, TMEM38A, TMEM72, TMEM74, TMEM82, TMEM9, TMPRSS11D, TMPRSS11E, TMPRSS15, TMPRSS6, TMX2, TNC, TNF, TNFRSF11A, TNFRSF21, TNFRSF6B, TNFSF14, TNFSF9, TOMM20, TOX, TPBGL, TPH1, TPX2, TRABD2A, TRAF7, TRH, TRIM62, TRIM67, TRIM7, TRIM71, TRIM72, TRIML1, TRIP13, TRNP1, TRPV5, TSG101, TSKU, TSNAX, TSPAN1, TSPAN11, TSPAN16, TSPAN5, TTC38, TTC39A, TTC39B, TTC39C, TTK, TUBA1C, TUBB3, TUFM, TWF1, TYMS, TYW2, UBA2, UBD, UBE2F, UBE2L6, UBL4B, UCHL1, UCK2, UCN2, UCN3, UCP1, UFC1, UGCG, UGT2B11, ULBP2, ULBP3, UNC13A, UNC13B, UNC5A, UNC79, UNC80, UPP1, UPP2, UQCRC2, USP35, USP6, VAV2, VAX2, VEGFA, VGF, VGLL2, VIPR2, VTN, VWA7, VWC2, VWCE, VXN, WARS1, WASHC5, WDR17, WDR62, WFDC5, WIPF3, WNK3, WNT11, WNT3, WNT7A, WSCD2, WT1, WWP1, WWTR1, XCL2, XKR7, XPNPEP2, XPO5, XRCC2, XTBD1, YWHAE, ZBED2, ZBP1, ZBTB44, ZBTB7A, ZBTB8B, ZDHHC11B, ZFHX3, ZG16B, ZNF217, ZNF280B, ZNF367, ZNF483, ZNF695, ZNF92, ZYG11A
Column: mmc4.xlsx-Upregulated_raw_Intrinsic_list-Genes

Genes (1323): ABAT, ABCA12, ABCA3, ABCA4, ABCC10, ABCD1, ABHD11, ABHD15, ABLIM3, ABTB3, ACADSB, ACAN, ACER3, ACOT4, ACOX2, ACP2, ACTL6A, ACTL6B, ACTN4, ADAMTS15, ADAMTS8, ADAMTSL5, ADARB2, ADCY10, ADCY5, ADCY8, ADCYAP1, ADGRB3, ADGRF4, ADGRG7, ADGRV1, ADM, ADORA1, ADRB1, ADSS1, AGBL1, AGR2, AGR3, AGT, AHNAK2, AIF1L, AIFM3, AK7, AKAP6, AKR1B10, AKR7A3, ALDH3A2, ALDH9A1, ALX4, AMBP, AMER3, AMIGO2, ANGPTL4, ANKFN1, ANKRD13A, ANKRD31, ANKRD34A, ANKS4B, ANKUB1, ANO5, ANP32E, AP3B2, APLP1, APOF, APTX, AQP2, AQP5, AQP6, AREG, ARF1, ARHGAP32, ARHGEF4, ARID3C, ARL13A, ARL4D, ARL6IP1, ARNT2, ARPC5, ARRB2, ARSJ, ARV1, ASB15, ASIC1, ASPHD1, ASTN2, ASXL3, ATAD3C, ATG3, ATG9B, ATP1A4, ATP5F1E, ATP5MG, ATP6V1C2, ATP6V1E1, ATP6V1G1, AZGP1, B3GAT1, B3GNT3, B4GALT1, BAALC, BAIAP2L2, BCL2L13, BDKRB1, BDNF, BEGAIN, BEND5, BEX2, BHLHA15, BMERB1, BMP2, BMP4, BMP7, BNC1, BNIP3, BPIFB2, BPIFB4, BPIFB6, BRINP2, BROX, BRSK2, BSN, C11orf42, C12orf75, C19orf47, C1QBP, C1orf115, C1orf174, C20orf144, C2CD4A, C3orf49, C4orf50, C5orf47, C6orf58, CA11, CA12, CA9, CABCOCO1, CACNA1G, CACNA1H, CACNA2D2, CACNA2D3, CACNB2, CACYBP, CADPS, CALCR, CALHM1, CALM1, CAMK1G, CAMK2B, CAPN13, CAPN14, CAPNS2, CAPS, CARMIL3, CARTPT, CATSPERB, CAV1, CBLN2, CCDC148, CCDC170, CCDC181, CCDC185, CCDC38, CCDC68, CCDC74A, CCDC89, CCL28, CCN6, CCT3, CD2AP, CD36, CDA, CDC42EP3, CDH10, CDH13, CDH4, CDH7, CDH8, CDHR3, CDK5R2, CDKN3, CEACAM1, CEACAM16, CEACAM5, CEACAM6, CEL, CELF4, CENPH, CENPM, CEP250, CERS1, CES3, CFAP20DC, CFAP298, CFAP43, CFAP46, CFAP57, CFAP61, CFAP65, CFAP68, CFAP95, CGA, CHAD, CHCHD4, CHGA, CHGB, CHMP5, CHPT1, CHRD, CHRNA2, CHRNA3, CHRNB1, CHRNB2, CHST1, CIMAP1C, CKS1B, CLCA2, CLCA4, CLCC1, CLDN23, CLDN7, CLDN9, CLEC18A, CLIC3, CLIC5, CLVS2, CMBL, CNKSR3, CNNM1, CNR1, CNTN1, CNTN4, CNTN5, COCH, COL17A1, COL7A1, COMMD9, COP1, COPZ1, COQ5, CORO6, COX17, COX20, COXFA4L2, CPA6, CPB1, CPE, CPNE2, CPNE4, CPNE5, CRABP1, CREG1, CREG2, CRIP1, CRMP1, CRYBG2, CSF3, CST5, CSTA, CTNS, CTSD, CTTNBP2, CXCL6, CXCL8, CXCR2, CYP24A1, CYP26B1, CYP27B1, CYP2A6, CYP4X1, CYP4Z1, CYSRT1, CYSTM1, CYTL1, DAAM2, DAB1, DAP3, DARS2, DBNDD1, DCBLD2, DCD, DCDC1, DCDC2, DCLK1, DCPH1, DDX25, DDX59, DENND2A, DENND2C, DESI1, DHRS2, DHRS7B, DHRS9, DIRAS3, DISP2, DISP3, DKK4, DLEC1, DLL1, DLX2, DMAC2, DMRTC1, DNAAF19, DNAH11, DNAH5, DNAH9, DNAJA2, DNAJC12, DNAJC22, DNAJC6, DNASE2B, DNER, DOK7, DPF1, DPY19L2, DPYD, DPYSL4, DQX1, DRC3, DRC8, DRD1, DSC1, DSCAML1, DSG4, DUSP26, DUSP7, DUSP9, DVL2, DYNLT3, ECM1, EDARADD, EDIL3, EEF1A1, EEF1B2, EEF1G, EFCAB13, EFR3B, EGFR, EIF2A, EIF2D, EIF3C, EIF3D, EIF3F, EIF3J, EIF4A1, EIF5A, ELL2, ELOA, ELOVL5, EMB, EMC4, EMC7, EMP2, ENSA, ENTPD2, ENTPD5, ENTREP3, EPGN, EPHB3, ERBB4, ERO1B, ERRFI1, ESM1, ETV4, EXOSC10, EYS, F2RL1, F3, F7, FABP3, FADS1, FAIM2, FAM110C, FAM13A, FAM169A, FAM171B, FAM177B, FAM184A, FANCD2OS, FAT2, FBXO2, FCGRT, FCRLB, FDPS, FER1L6, FEZ1, FGF10, FGF12, FGF14, FGF2, FGF5, FGFBP1, FGFR3, FH, FIRRM, FLAD1, FLG, FLOT2, FLRT2, FLRT3, FMO5, FNDC5, FOSL1, FOXA1, FOXD2, FOXI1, FOXN1, FRMD6, FRMD8, FSAF1, FSCN1, FST, FSTL3, FURIN, FXYD5, FYN, GABRA2, GABRB1, GABRB3, GABRG2, GABRG3, GAL3ST1, GALK2, GALNT17, GALNT6, GALNT7, GALNTL6, GAP43, GBA1, GBE1, GBP6, GCH1, GCM1, GCNT3, GDAP1L1, GDF15, GDPD3, GGPS1, GJA1, GJB1, GJB2, GJB3, GJB4, GJB5, GLDC, GLI3, GLOD4, GLRA2, GLRB, GMPR, GNA14, GNAO1, GNAS, GNE, GNG4, GNPAT, GOLPH3L, GON7, GP2, GPAT2, GPATCH1, GPC4, GPC6, GPER1, GPLD1, GPR173, GPR26, GPR37L1, GPR6, GPR83, GPR87, GPRIN3, GPSM2, GRHL3, GRIA1, GRIA2, GRIA3, GRIK1, GRIK2, GRIK5, GRIN2C, GRM4, GSE1, GSG1, GSG1L, GTF2A2, GTSE1, GUCY1A2, H1-3, H1-4, H2AC15, H2AC7, H2AC8, H2AZ1, H2BC11, H2BC18, H2BC9, H3C1, H3C14, H3C15, H3C4, H4C11, H4C14, H4C8, HAPLN1, HAPLN2, HAS2, HAS3, HAX1, HBA2, HBB, HBEGF, HBQ1, HCAR2, HCAR3, HCN1, HDC, HDGF, HEBP2, HECW1, HEPACAM2, HEPHL1, HES2, HHIPL2, HKDC1, HMCES, HMGA2, HMGB3, HMMR, HNRNPK, HNRNPL, HOMER2, HOXB5, HOXD8, HOXD9, HPN, HPX, HR, HRH1, HS6ST2, HSD17B1, HSD17B12, HSD17B2, HSD17B8, HSP90AB1, HSPA2, HTR1E, HTR2A, HTR3A, HTR7, ID1, IFIT1, IFIT2, IFIT3, IGDCC3, IGFBP6, IGFL1, IGSF9B, IL1A, IL1RAP, IL20, IL20RB, IL2RA, IL33, IL33R, IL40, IL6ST, ILF2, IMPDH1, INKA1, INSM1, INSYN2A, IQGAP2, IRAK3, IRS2, IRX2, ISYNA1, ITGA2, ITGA3, ITGA5, ITGA6, ITIH1, ITIH2, ITPK1, ITPR1, JAG1, KCMF1, KCNC1, KCND2, KCND3, KCNE4, KCNF1, KCNG1, KCNH1, KCNH2, KCNH8, KCNIP3, KCNJ12, KCNJ15, KCNK17, KCNK2, KCNK3, KCNMA1, KCNN4, KCNV1, KCTD4, KDM7A, KEL, KHDRBS3, KIAA0040, KIAA0319, KIAA0825, KIAA2012, KIF18A, KIF5A, KIF6, KIF9, KIRREL2, KIRREL3, KL, KLF15, KLF4, KLHDC7B, KLHL11, KLHL14, KLHL4, KMO, KNDC1, KNSTRN, KPNA2, KRT1, KRT10, KRT14, KRT18, KRT222, KRT32, KRT5, KRT6A, KRT6C, KRT7, KRT8, KSR2, L1CAM, LACRT, LAMA3, LAMC2, LAMP1, LARGE2, LCN1, LCN12, LCT, LFNG, LGR6, LHX1, LHX2, LIMA1, LIN7C, LMO1, LMO7, LMTK1, LOX, LPO, LRAT, LRATD1, LRP2, LRRC24, LRRN4, LRRTM1, LRTM2, LSM14A, LUZP2, LVRN, LY6E, LYPD5, LYZL2, MAB21L1, MAB21L3, MAB21L4, MACROD2, MAGI2, MAJIN, MAOA, MAP1LC3A, MAP2K6, MAP3K15, MAP3K20, MAPK4, MAPK8IP1, MAPK8IP2, MAST1, MAST4, MATN2, MCC, MCF2, MCOLN3, MDK, MEAK7, MED19, MEGF10, MEMO1, MESP1, MESP2, MEST, METTL15, METTL18, MGAT5B, MICB, MIX23, MKRN1, MLPH, MMP1, MMP10, MMP13, MMP15, MMP24, MMP26, MMP28, MOGAT1, MPDU1, MPHOSPH6, MRGPRE, MROH6, MRPL24, MRPL39, MRPS10, MRPS27, MRPS30, MSH4, MSLN, MTCH2, MTCL1, MUC2, MUC20, MUC6, MYCBPAP, MYH15, MYO18A, MYOM3, MYOZ2, MZB1, MZT1, NABP2, NACA, NAP1L3, NAT1, NAT16, NCALD, NCAM2, NCCRP1, NCOA7, NDE1, NDP, NDRG1, NDRG4, NDST3, NDUFA6, NDUFB9, NDUFS2, NECAB1, NECAP2, NECTIN1, NEK10, NEK2, NEK5, NELFCD, NETO2, NEURL1, NEXMIF, NFRKB, NGB, NIM1K, NKD1, NLE1, NLGN1, NLGN3, NMBR, NME9, NMNAT2, NOCT, NPAS2, NPC1L1, NPIPB7, NPPC, NR2E3, NR4A2, NR5A1, NRBP1, NRCAM, NRG3, NRIP3, NRN1, NRSN1, NRTN, NRXN1, NRXN2, NSG2, NSL1, NSMCE2, NTAQ1, NTF3, NTNG1, NTPCR, NTRK2, NTS, NTSR2, NUAK2, NUP88, NXPH3, ODAD3, OGDHL, OLA1, OSR2, OXSM, P2RX6, PACC1, PADI1, PADI2, PADI3, PADI4, PARP8, PAX3, PBLD, PCDH7, PCDH9, PCDHA12, PCDHA13, PCDHAC1, PCDHB3, PCDHGA5, PCDHGA7, PCDHGA9, PCDHGB2, PCDHGC5, PCSK1, PCSK1N, PCSK9, PDCD2L, PDE10A, PDGFB, PDHB, PEDS1, PEX11B, PEX5L, PGAM2, PGAM5, PGBD5, PGCKA1, PGF, PGR, PHACTR3, PHF21B, PHF5A, PHGR1, PHLDA1, PHYH, PIANP, PIEZO2, PIGC, PIK3R1, PIP, PIP5K1B, PKNOX2, PLA2G4E, PLA2G4F, PLA2G7, PLAG1, PLAU, PLCB1, PLCH2, PLCXD2, PLEC, PLEK2, PLEKHA5, PLEKHB1, PLGRKT, PLIN2, PLK3, POF1B, POLR1C, POLR1E, PON3, POU3F1, PPM1E, PPM1G, PPP1R11, PPP1R1B, PPP1R8, PPP2R2B, PPP2R5D, PPP3CA, PPT1, PRC1, PRCC, PRDM16, PRIM1, PRKAB1, PRKACB, PRKAG1, PRLHR, PRMT8, PRR4, PRSS23, PRSS35, PRSS51, PRTG, PRUNE2, PSD, PSG9, PSMA1, PSMA5, PSRC1, PTCHD4, PTGES, PTGS1, PTHLH, PTPMT1, PTPN1, PTPRN, PTPRN2, PTPRU, PUS3, PXT1, PYCR2, PYGL, QPCT, QSOX1, RAB27B, RAB39A, RAB39B, RAB6C, RABIF, RAMP1, RAMP3, RARA, RASGRF1, RASL10B, RASSF9, RBM15B, RBM34, RBM8A, RCC1, RCL1, REEP2, REM2, REN, RFC2, RGPD1, RGPD2, RGS16, RHNO1, RIMBP3, RIMBP3C, RIMS2, RIN1, RIPPLY1, RIPPLY2, RLN1, RLN2, RMND1, RNASE2, RNASE7, RNF114, RNF128, RNF223, RNPEP, ROBO2, ROPN1L, RPA1, RPL14, RPL15, RPL29, RPL3L, RPS13, RPS15A, RPS18, RPS25, RPS6KA6, RPUSD4, RRAGD, RRM1, RSL1D1, RSPO1, RSPO2, RTBDN, RTL9, RTN1, RTP4, RUMY1, RUMY2, RUNDC3A, RUVBL1, S100A11, S100A2, S100A7A, S100P, S1PR3, S1PR5, SACK1A, SAGE1, SAMD13, SAMD9, SAP18, SATB2, SCCPDH, SCD, SCG2, SCG3, SCG5, SCN11A, SCN3B, SDHB, SDHC, SDR9C7, SELENOP, SEMA3B, SEMA3C, SEMA3G, SEMA4B, SEMA6D, SERHL2, SERPINB12, SERPINB13, SERPINB4, SERPINE1, SERPINI1, SESN3, SEZ6, SEZ6L, SEZ6L2, SF3B4, SFN, SFRP1, SGCG, SH3GL2, SH3RF2, SHC4, SHISA7, SHOC1, SIAH3, SIDT1, SIGMAR1, SIX2, SLBP, SLC10A6, SLC16A13, SLC16A6, SLC18A1, SLC18B1, SLC1A2, SLC22A17, SLC22A23, SLC25A20, SLC25A33, SLC25A44, SLC26A8, SLC27A2, SLC2A1, SLC2A9, SLC30A1, SLC35C1, SLC35D2, SLC37A4, SLC39A1, SLC40A1, SLC44A2, SLC44A5, SLC45A4, SLC47A1, SLC4A11, SLC4A8, SLC52A1, SLC5A11, SLC5A12, SLC5A8, SLC60A1, SLC66A3, SLC6A12, SLC6A17, SLC7A2, SLC7A5, SLC7A8, SLC8A2, SLC9A3, SLC9A8, SLCO3A1, SLIT1, SLITRK1, SLITRK6, SMIM3, SMOC1, SMOC2, SNAI2, SNAP25, SNAP29, SNAPIN, SNCB, SNPH, SNRPD3, SNTB1, SOFU1, SORCS1, SORCS3, SOWAHA, SOX15, SP6, SP7, SPA17, SPANXB1, SPATA31G1, SPATA4, SPCS1, SPINK4, SPINK7, SPRR2B, SPRR2G, SPRTN, SPTBN4, SRARP, SREBF1, SRPK3, SRPX, SSR2, SSRP1, ST3GAL1, ST3GAL4, ST6GALNAC5, ST7, ST8SIA4, STC1, STEAP1, STEAP2, STEAP4, STK32B, STK33, STMN4, STON2, STXBP3, SUCLG2, SUSD4, SYCP3, SYN1, SYN2, SYNC, SYP, SYT15, SYT16, SYT4, SYT5, SYT9, SYTL5, SZRD1, TAC4, TAF12, TAFA2, TAFA5, TARS2, TAT, TATDN3, TBC1D9, TBCE, TCEAL2, TCEAL7, TCERG1L, TCN1, TDO2, TENM2, TENM3, TENT5A, TERB1, TEX30, TEX38, TEX9, TFB2M, TFF1, TFF3, TGFBI, TGFBR3L, TH, THBD, THEM6, THSD4, THYN1, TIMM8B, TINAGL1, TINCR, TIPARP, TIPRL, TKT, TLCD1, TLCD3B, TLE6, TLL1, TLL2, TM4SF19, TMC5, TMCO1, TMEM101, TMEM121B, TMEM145, TMEM151A, TMEM154, TMEM178B, TMEM196, TMEM221, TMEM229B, TMEM232, TMEM38A, TMEM40, TMEM45B, TMEM52, TMEM9, TMPRSS11D, TMPRSS11E, TMPRSS15, TMPRSS6, TMX2, TNC, TNFRSF11A, TNFRSF11B, TNFRSF21, TNFSF9, TOLLIP, TOMM20, TOMM22, TOX2, TP53AIP1, TP63, TPM3, TRAF7, TREX2, TRH, TRIAP1, TRIM62, TRIM67, TRIM7, TRIM72, TRIM9, TRPA1, TRPV5, TSG101, TSGA10IP, TSKU, TSNAX, TSPAN1, TSPAN5, TTC28, TTC36, TTC38, TTC39C, TTC6, TUBA3D, TUBA4A, TUFM, TYW2, UBA2, UBE2F, UBE2Q1, UBE2T, UBE2V1, UBQLN4, UCHL5, UCK2, UCN2, UCN3, UCP1, UFC1, UFD1, UGCG, UGT2B11, UNC13A, UNC13B, UNC5A, UNC79, UNC80, UPP2, UQCRC2, USP35, USP6, VAMP8, VAV2, VAV3, VAX2, VEGFC, VGF, VIPR2, VPS72, VTN, VWA5B2, VWA7, VWC2, VWCE, VWDE, WDR17, WNK3, WNT11, WNT3A, WNT5A, WNT7A, WSCD2, WT1, XBP1, XKR7, XPO5, XTBD1, YTHDF2, YWHAE, ZBED2, ZBED4, ZBTB10, ZBTB44, ZDHHC11B, ZDHHC22, ZG16B, ZNF195, ZNF217, ZNF302, ZNF365, ZNF385D, ZNF483, ZNF488, ZNF727, ZP2, ZSCAN16
Column: mmc4.xlsx-Upregulated_mol-sub_Intrinsic-Genes

Paper: PMC9028992 (part 3 of 3)
